Gene lists read by software from the paper's tables and supplementary files (Rummagene). Names were converted to human gene symbols, whatever the organism studied; row order is not kept.

Genes (8): ATM, TSC2, KDM5C, TP53, SETD2, PIK3CA, MTOR, PTEN
Column: v1.xml-Table_1-Unnamed_0

Paper: PMC4636053
